Gene lists read by software from the paper's tables and supplementary files (Rummagene). Names were converted to human gene symbols, whatever the organism studied; row order is not kept.

Genes (8): ALKBH5, FTO, METTL14, METTL3, WTAP, YTHDC1, YTHDF1, YTHDF2
Column: bladder-12-e21200037.nxml-Table_1-Enzyme

Genes (6): ALKBH3, ALYREF, METTL1, NAT10, NSUN2, YBX1
Column: bladder-12-e21200037.nxml-Table_2-Enzyme

Paper: PMC12308111
